Gene lists read by software from the paper's tables and supplementary files (Rummagene). Names were converted to human gene symbols, whatever the organism studied; row order is not kept.

Genes (27): KNG1, FBLN1, SERPINH1, FLNA, KRT1, HBB, THBS1, APOH, PROC, F13B, CD5L, C1RL, PRDX2, FGG, VCL, VWF, C8G, F5, ACTB, CFD, FGA, FGB, F9, CFHR5, F2, SERPINC1, SERPINA1
Column: fimmu-16-1623309.nxml-Table_2-Abbreviation

Paper: PMC12350128
